Paper: PMC5955978
Gene lists read by software from the paper's tables and supplementary files (Rummagene). Names were converted to human gene symbols, whatever the organism studied; row order is not kept.

Column: 41467_2018_4148_MOESM6_ESM.xlsx-SD4_resting_HR_lookups-Supplementary_Data_4_Association_results_of_known_resting_HR_and_HRV_loci_for_resting_HR_in_the_full_dataset_GWAS; 41467_2018_4148_MOESM5_ESM.xlsx-SD3_resting_HR_and_rec-Supplementary_Data_3_Association_results_of_known_resting_HR_and_HRV_loci_for_HR_response_to_recovery_in_the_full_dataset_GWAS; 41467_2018_4148_MOESM4_ESM.xlsx-SD2_resting_HR_during_ex-Supplementary_Data_2_Association_results_of_known_resting_HR_and_HRV_loci_in_the_HR_response_to_exercise_full_dataset_GWAS
Caption: SNPs with significant associations (P < 0.05), where 15 were genome-wide significant (Supplementary Data **4**)  Supplementary Data 4
Genes (70): ADCK1, ALG10, APOE, ARHGAP10, B3GNT7, BCL11A, CACNA1C, CACNA1D, CALCRL, CD46, CDC23, CDH11, CDH2, CDH6, CHRM2, COL4A3, CPNE8, DALRD3, FADS2, FHOD3, FLRT2, FNDC3B, FRMD4B, GAREM1, GCKR, GJA1, GNB4, GNGT1, GPATCH2, HCN4, HRCT1, IP6K1, JAZF1, KCNJ5, KDELR3, KIAA1755, KLHL42, LMO4, MAPKAP1, MET, MIX23, MKLN1, MYH11, MYH6, NDRG2, NDUFA11, NKX2-5, PDE3A, PLEC, PPARGC1A, PPFIA2, PPIL1, RASSF3, RFX4, RGS6, RNF207, RNF220, SCN5A, SEC31B, SOX5, SPEG, SUN2, SYT10, TBX20, TEKT3, TP53I11, UFSP1, WIPF1, ZHX3, ZNF800

Column: 41467_2018_4148_MOESM8_ESM.xlsx-SD6_LongRangeInteractors-Supplementary_Data_6_Long-range_interactors_in_heart_adrenal_brain_tissue_and_neural_progenitor_cells
Caption: target genes in 17 HR response to exercise and to recovery loci (Supplementary Data **6**)  Supplementary Data 6
Genes (19): ACHE, ALG10B, BCL11A, CAV2, CHRM2, CNTN3, HMGA2, MED13L, MTBP, NDUFA11, PAX2, POP4, PPIL1, RGS6, RNF220, RP1L1, SCN10A, SYT10, TCF4

Column: 41467_2018_4148_MOESM8_ESM.xlsx-SD6_LongRangeInteractors-Unnamed_9
Caption: target genes in 17 HR response to exercise and to recovery loci (Supplementary Data **6**)  Supplementary Data 6
Genes (5): CNTN3, DPF3, PTN, RNF220, WIF1

Column: 41467_2018_4148_MOESM8_ESM.xlsx-SD6_LongRangeInteractors-Unnamed_11
Caption: target genes in 17 HR response to exercise and to recovery loci (Supplementary Data **6**)  Supplementary Data 6
Genes (8): BTNL2, CAPZA2, MTBP, RNF220, SEC31B, SOX5, TMEM217, WDR7
